Paper: PMC12494979
Source: Rummagene, which extracts columns of genes from supplementary tables. Genes are given as human symbols even where the study used another organism, and not in the table's order.

Column: 41467_2025_63883_MOESM5_ESM.xlsx-Table_2_SNV_analysis-Unnamed_17; 41467_2025_63883_MOESM5_ESM.xlsx-Table_2_SNV_analysis-Unnamed_33
Genes (289): ABCA7, ABCC2, ABR, ACD, ADAM22, ADCY6, AGPAT3, AHI1, AKAP13, ALMS1, ANAPC1, ANAPC5, ANP32B, AOC2, AP3D1, APC, ARGLU1, ARHGAP27, ARHGAP29, ARHGDIB, ARHGEF12, ARHGEF2, ARHGEF3, ASF1B, ASIP, ASPHD2, ATL2, ATR, BAG3, BBS2, BCL3, BLM, BMP2, BRCA1, BRD8, BUB1, CALD1, CAPS, CASP3, CCDC14, CCDC90B, CCNB3, CCNF, CCNT1, CDC14A, CDC14B, CDC42BPA, CDC42EP1, CDCA2, CDCA5, CDH24, CDK7, CDKL5, CDKN1C, CENPM, CEP250, CEP55, CFD, CHAF1B, CIITA, CIT, CKAP5, CLASP1, CLIP2, CNN2, CNTROB, COL7A1, CPAP, CREBBP, CSGALNACT1, CTCF, CTNND1, CTR9, CTTN, CUL4A, CUL5, DCP1A, DDB1, DDX39A, DEPDC1, DEPDC1B, DIAPH3, DLG1, DMD, DNAJC6, DOCK2, DYNC1H1, E2F4, E2F8, EFHC1, EIF2A, ELP3, EP300, ESPL1, EWSR1, FANCA, FANCG, FGA, FLNA, FLNB, FXR1, FZR1, GADD45G, GLI1, GNB1, GRK6, HCFC1, HDAC6, HIF1A, HIRA, HMGCR, HSF2, HSPA1L, HSPB8, IFIT2, ILF2, ILF3, INCENP, INSM1, INSR, INTS7, IQGAP3, ITPR1, ITSN1, JMJD1C, KANK2, KAT2A, KATNA1, KBTBD2, KCTD2, KCTD9, KDM5B, KIF11, KIF14, KIF15, KIF22, KIF2C, KIF3C, KIF5B, KLF9, KNTC1, KPNB1, LARP1, LLGL1, LMNA, LTBP3, MAD1L1, MAP1S, MAP3K11, MAP3K20, MARK4, MCM7, MCM8, MDC1, ME3, MEIS1, MELK, MEPCE, MET, MKI67, MLLT6, MNAT1, MND1, MNX1, MSH2, MTF2, MTOR, MYCBP2, MYH9, MYO9B, MZF1, NCAPD2, NEK2, NFE2L2, NFIA, NIPBL, NLRP2, NOLC1, NOS1, NOTCH2, NPAT, NR3C1, NUFIP2, NUMA1, NUP37, NUP98, ODF2, OGT, OPN3, ORC1, OSBPL6, PAK6, PASK, PCNT, PHIP, PHTF2, PIK3CD, PLEKHG2, PLIN3, PLK4, PML, POLE, POLQ, PPP2CA, PPP2R2A, PRC1, PREX1, PRIM1, PRKDC, PRR5, PTMS, PXN, RAB3GAP1, RACGAP1, RANGAP1, RAPGEF6, RASA2, RASAL2, RB1, RBM14, RCBTB2, RECQL4, RHPN1, RNPC3, RUNX1, SAP30BP, SAXO6, SEC62, SEPTIN9, SFPQ, SHCBP1, SLC22A3, SLC44A2, SLC7A1, SLC7A5, SMAD3, SMC1A, SMC2, SMC3, SPAG5, SPTAN1, SPTBN1, SQLE, SRSF10, SSH2, STAT5B, STIL, STK17B, SUN2, SYNCRIP, TAF15, TCERG1, TENT4A, TGFB1, TLK1, TMCO4, TNPO1, TNPO2, TOP1, TOP2A, TP53, TPX2, TRIM45, TRIO, TSC1, TTC14, TTC31, TTLL7, TUBA4A, TUBB, TUBD1, TUBGCP6, TULP4, TXNRD1, UHRF1, UPF1, VCL, WDR62, WDR90, WEE1, YWHAB, YWHAH, YY1, ZBED5, ZBTB7A, ZFX, ZNF414, ZNF852, ZNFX1

Column: 41467_2025_63883_MOESM5_ESM.xlsx-Table_2_SNV_analysis-Unnamed_18
Genes (288): ABCA7, ABCC2, ABR, ACD, ADAM22, ADCY6, AGPAT3, AHI1, AKAP13, ALMS1, ANAPC1, ANAPC5, ANP32B, AOC2, AP3D1, APC, ARGLU1, ARHGAP27, ARHGAP29, ARHGDIB, ARHGEF12, ARHGEF2, ARHGEF3, ASF1B, ASIP, ASPHD2, ATL2, ATR, BAG3, BBS2, BCL3, BLM, BMP2, BRCA1, BRD8, BUB1, CALD1, CAPS, CASP3, CCDC14, CCDC90B, CCNB3, CCNF, CCNT1, CDC14A, CDC14B, CDC42BPA, CDC42EP1, CDCA2, CDCA5, CDH24, CDK7, CDKL5, CDKN1C, CENPM, CEP250, CEP55, CFD, CHAF1B, CIITA, CIT, CKAP5, CLASP1, CLIP2, CNN2, CNTROB, COL7A1, CPAP, CREBBP, CSGALNACT1, CTCF, CTNND1, CTR9, CTTN, CUL4A, CUL5, DCP1A, DDB1, DDX39A, DEPDC1, DEPDC1B, DIAPH3, DLG1, DMD, DNAJC6, DOCK2, DYNC1H1, E2F4, E2F8, EFHC1, EIF2A, ELP3, EP300, ESPL1, EWSR1, FANCA, FANCG, FGA, FLNA, FLNB, FXR1, FZR1, GADD45G, GLI1, GNB1, GRK6, HCFC1, HDAC6, HIF1A, HIRA, HMGCR, HSF2, HSPA1L, HSPB8, IFIT2, ILF2, ILF3, INCENP, INSM1, INSR, INTS7, IQGAP3, ITPR1, ITSN1, JMJD1C, KANK2, KAT2A, KATNA1, KBTBD2, KCTD2, KCTD9, KDM5B, KIF11, KIF14, KIF15, KIF22, KIF2C, KIF3C, KIF5B, KLF9, KNTC1, KPNB1, LARP1, LLGL1, LMNA, LTBP3, MAD1L1, MAP1S, MAP3K11, MAP3K20, MARK4, MCM7, MCM8, MDC1, ME3, MEIS1, MELK, MEPCE, MET, MKI67, MLLT6, MNAT1, MND1, MNX1, MSH2, MTF2, MTOR, MYCBP2, MYH9, MYO9B, MZF1, NCAPD2, NEK2, NFE2L2, NFIA, NIPBL, NLRP2, NOLC1, NOS1, NOTCH2, NPAT, NR3C1, NUFIP2, NUMA1, NUP37, NUP98, ODF2, OGT, OPN3, ORC1, OSBPL6, PASK, PCNT, PHIP, PHTF2, PIK3CD, PLEKHG2, PLIN3, PLK4, PML, POLE, POLQ, PPP2CA, PPP2R2A, PRC1, PREX1, PRIM1, PRKDC, PRR5, PTMS, PXN, RAB3GAP1, RACGAP1, RANGAP1, RAPGEF6, RASA2, RASAL2, RB1, RBM14, RCBTB2, RECQL4, RHPN1, RNPC3, RUNX1, SAP30BP, SAXO6, SEC62, SEPTIN9, SFPQ, SHCBP1, SLC22A3, SLC44A2, SLC7A1, SLC7A5, SMAD3, SMC1A, SMC2, SMC3, SPAG5, SPTAN1, SPTBN1, SQLE, SRSF10, SSH2, STAT5B, STIL, STK17B, SUN2, SYNCRIP, TAF15, TCERG1, TENT4A, TGFB1, TLK1, TMCO4, TNPO1, TNPO2, TOP1, TOP2A, TP53, TPX2, TRIM45, TRIO, TSC1, TTC14, TTC31, TTLL7, TUBA4A, TUBB, TUBD1, TUBGCP6, TULP4, TXNRD1, UHRF1, UPF1, VCL, WDR62, WDR90, WEE1, YWHAB, YWHAH, YY1, ZBED5, ZBTB7A, ZFX, ZNF414, ZNF852, ZNFX1

Column: 41467_2025_63883_MOESM5_ESM.xlsx-Table_2_SNV_analysis-Unnamed_25
Genes (89): ABCA7, ADAM22, AKAP13, APC, ARHGAP27, ARHGEF2, ASIP, BLM, BRD8, CCNB3, CDC14A, CDCA5, CDKN1C, CEP250, CIITA, CLASP1, CNN2, COL7A1, CREBBP, CTNND1, CUL4A, DCP1A, DEPDC1B, DIAPH3, DOCK2, ELP3, ESPL1, EWSR1, FANCG, FLNA, GADD45G, GLI1, ILF2, ILF3, INSM1, IQGAP3, ITSN1, JMJD1C, KAT2A, KDM5B, KIF11, KIF15, KIF3C, KNTC1, LARP1, LMNA, LTBP3, MARK4, MCM8, MDC1, MET, MKI67, MNAT1, MSH2, MYO9B, NCAPD2, NIPBL, NPAT, NUMA1, NUP98, ORC1, PAK6, PLEKHG2, PLIN3, PLK4, POLE, RANGAP1, RCBTB2, RECQL4, RNPC3, SLC44A2, SMC3, SPTAN1, STAT5B, SYNCRIP, TAF15, TCERG1, TNPO1, TNPO2, TOP2A, TP53, TRIO, TTC14, TTC31, TXNRD1, UHRF1, WDR62, WDR90, ZNFX1

Column: 41467_2025_63883_MOESM6_ESM.xlsx-Table_3_CNV_analysis-Unnamed_1
Genes (88): ADAMTS1, AGPAT3, APEX2, ARHGAP4, ARHGEF12, ASIP, ASXL1, ATG4B, ATRX, BMP2, CADM1, CCNB3, CCND3, CD2AP, CDC25B, CDCA7, CDKL5, CDKN1A, CDKN2A, CDKN2B, CENPQ, CEP250, CHAF1B, CHEK1, CRLS1, CUL4B, DKC1, DMD, DMXL2, DONSON, DTYMK, E2F1, FAM110A, FLNA, GABPB1, H2AX, HCFC1, HDAC6, HMGB3, HSPA8, IFNAR1, ITSN1, KIF3B, KIF4A, LYRM7, MAP3K20, MAPK13, MAPK14, MAPRE1, MCM8, MID1, MID1IP1, MORF4L2, MSH2, OGT, OPHN1, PANK2, PASK, PCNA, PCNT, PKNOX1, PLCXD1, POLA1, RAPGEF6, RCAN1, RNF113A, RRP1, RUNX1, SH3GL2, SHROOM2, SLC12A2, SLC25A27, SMC1A, SORL1, SPIN3, SPIN4, SRF, SRSF3, STAG2, SUV39H1, TFF3, TIAM1, TIMP1, TPX2, UNC5CL, USP16, UXT, ZFX
